Paper: PMC7772706
Gene lists read by software from the paper's tables and supplementary files (Rummagene). Names were converted to human gene symbols, whatever the organism studied; row order is not kept.

Column: mmc1.docx-1-Symbol
Caption: Supplementary Tables and Figure
Genes (54): GJA1, RB1, TOP2A, JUN, CHRM4, CYP1A2, HSPB1, SOD1, FOS, PTGS2, FASN, NR3C2, RELA, HAS2, COL3A1, PARP1, BCL2L1, ACHE, EGFR, IFNG, MYC, E2F1, ODC1, HIF1A, PGR, CD40LG, NFKBIA, HMOX1, CAV1, IL10, CHRM3, TP53, SPP1, IGF2, CHRM2, CCND1, PLAU, CHEK1, BCL2, CXCL8, NOS2, CHRNA2, DIO1, IL6, VEGFA, CTSD, IRF1, COL1A1, RAF1, GABRA1, CHUK, MMP2, HSF1, ESR1

Column: mmc1.docx-2-node1
Caption: Supplementary Tables and Figure
Genes (23): BCL2, COL1A1, PARP1, SOD1, MYC, CCND1, JUN, CAV1, MMP2, EGFR, HIF1A, HMOX1, VEGFA, PTGS2, IL6, IFNG, SPP1, ESR1, E2F1, PLAU, NOS2, HSPB1, CD40LG

Column: mmc1.docx-2-node2
Caption: Supplementary Tables and Figure
Genes (24): IL10, CYP1A1, IFNG, CD40LG, JUN, HIF1A, BCL2, EGFR, SPP1, NOS2, SOD1, MMP2, MYC, CHUK, VEGFA, FASN, E2F1, CAV1, PARP1, PTGS2, HMOX1, IL6, CTSD, CCND1
